Source: Rummagene, which extracts columns of genes from supplementary tables. Genes are given as human symbols even where the study used another organism, and not in the table's order.

Genes (1014): AASDH, AASS, AATF, ABCA12, ABCA5, ABCC4, ABHD16B, ABTB2, ACAD9, ACADS, ACOT6, ACP1, ACSBG1, ACSF2, ADAM2, ADAM28, ADAM32, ADAMTS14, ADAMTS2, ADAMTS9, ADAMTSL4, ADARB1, ADCY10, ADCY3, ADD1, ADD3, ADGRD1, ADGRF5, ADIPOQ, ADNP2, AEBP1, AFMID, AFTPH, AGBL2, AGTPBP1, AGTR2, AHDC1, AKAP1, AKAP12, AKAP13, AKAP14, AKAP9, AKNA, AKR1A1, ALG12, ALG14, ALOX5, ALPK1, ALPK3, AMER1, ANKEF1, ANKLE2, ANKRD12, ANKRD6, ANKS3, ANO6, ANPEP, APOB, APPL2, ARFGAP1, ARFGEF3, ARHGAP21, ARHGAP29, ARHGAP31, ARHGEF15, ARHGEF26, ARHGEF28, ASCL4, ASH1L, ASTN2, ASXL2, ATAD5, ATF7IP2, ATP10B, ATP7B, ATPAF1, ATR, ATXN7, AWAT2, AZIN2, B4GALT1, BAG4, BAG5, BATF2, BAZ1B, BCAS3, BCDIN3D, BCL2L15, BCL9, BDP1, BFSP1, BIRC2, BMP15, BMP3, BMS1, BMX, BNIP2, BOC, BOD1L1, BPIFA3, BRDT, BRINP2, BTBD16, BTBD9, BTK, BUB1, C10orf71, C10orf90, C11orf42, C16orf46, C18orf21, C1D, C2orf72, C5orf34, C6orf136, CACNA1E, CACNG6, CAGE1, CALCOCO1, CARMIL2, CASP7, CASP8AP2, CASP9, CASS4, CATSPERB, CAVIN2, CBR3, CBY2, CCDC125, CCDC14, CCDC141, CCDC178, CCDC181, CCDC183, CCDC27, CCDC73, CCDC92, CCL28, CCR5, CCRL2, CD101, CD180, CD19, CD22, CD48, CD5, CD80, CDC23, CDC25B, CDCA2, CDCA3, CDCA8, CDCP1, CDH4, CDHR2, CDK13, CDKL3, CEP126, CEP162, CEP20, CEP350, CEP43, CFAP300, CFAP53, CFAP95, CFAP97, CHCHD3, CHDH, CHFR, CHKA, CHM, CHRM5, CHRNA4, CHRNB3, CIMAP2, CLCN1, CLHC1, CLIC3, CLIP3, CLK4, CLMN, CMA1, CNGA2, CNOT12, CNTN2, CNTRL, COBLL1, COL10A1, COL18A1, COL19A1, COL24A1, COL27A1, COL3A1, COL4A2, COL6A6, COL9A1, COLGALT2, COMMD6, CORO1B, CP, CPB1, CPLX4, CPTP, CRACR2B, CRAT, CRCP, CRISP2, CROCC, CROT, CRYBG1, CRYBG3, CSF3R, CSMD2, CTSO, CTSS, CUL7, CUL9, CUTA, CUX2, CWF19L2, CYB5R4, CYP1A1, CYP27A1, CYP4V2, CYSTM1, CYTIP, DAB1, DCST1, DDIAS, DDX25, DDX55, DDX60, DECR1, DEMA1, DENND2A, DERL3, DHCR7, DHRS7B, DHX38, DIS3L, DMBT1, DMP1, DNAAF11, DNAAF9, DNAI2, DNASE2B, DOK1, DOP1A, DPEP1, DPH2, DRC11, DRC4, DRC5, DRC7, DSC3, DSEL, DSG2, DSG3, DTX2, DUOX2, DYSF, E2F6, EARS2, ECRG4, EDN3, EFCAB5, EFHB, EHBP1L1, EHMT1, EIF3A, EIF4EBP1, ELMOD3, ELN, ELOVL2, EMILIN2, ENGASE, ENOPH1, ENPP3, EPB41L2, EPB41L3, EPB41L4A, EPHX1, EPRS1, ERAL1, ERICH3, ERLEC1, ERMARD, ESPL1, ESYT1, ESYT2, EVC, EVI5, EVPL, EXD1, F2RL1, F2RL2, FAAP100, FAAP24, FABP3, FAM114A1, FAM131C, FAM135B, FAM169A, FAM184B, FAM194C, FAM20C, FAM227A, FAM234B, FANCD2, FANCE, FANCF, FANCM, FAT2, FAT4, FBF1, FBLIM1, FCHO1, FGF5, FICD, FIRRM, FMN2, FNBP4, FNDC1, FOXJ1, FOXRED1, FREM2, FRK, FRMD3, FRMD4B, FRMPD4, FRY, FSCN2, FSIP1, FTSJ3, FYB1, G6PC2, GABRA6, GABRQ, GAL3ST1, GALNT5, GAS2L1, GASK1B, GCC2, GDF2, GEMIN5, GEMIN8, GEN1, GIMAP8, GINS4, GLB1L, GLE1, GLIPR1, GLT1D1, GMNC, GNS, GOLGA1, GOLGA3, GORASP1, GPANK1, GPAT2, GPR119, GPR17, GPR176, GPR37, GPRASP2, GPRC5A, GPRIN1, GPT, GRAMD1C, GRHL2, GRK6, GRN, GSTCD, GSX2, GTF3C4, GTPBP4, GUCY2C, GZMK, HARS1, HAUS3, HAUS8, HCLS1, HDAC6, HECW2, HEPHL1, HERPUD1, HIPK4, HIVEP3, HJURP, HMMR, HMOX2, HOXD12, HP1BP3, HPGD, HRH3, HSP90AA1, HTR1A, HYAL1, HYCC2, IBTK, ICAM5, ICE1, IDO2, IFIH1, IFNGR1, IFT27, IFT46, IFTAP, IGFALS, IGHMBP2, IGSF10, IGSF8, IKBKB, IL21R, IL22RA1, IL23R, IL7, IMMT, IMPG1, IMPG2, INCENP, INTS1, IQCN, IQGAP2, IRAG1, ITFG1, ITGB7, ITIH1, ITPKB, ITPR2, ITSN2, JMJD4, JMY, KANK4, KANSL1, KANSL1L, KASH5, KAT6B, KATNIP, KBTBD12, KCNK1, KCNQ3, KCNV2, KCTD19, KHNYN, KIAA0319L, KIAA0753, KIAA1328, KIF13A, KIF18A, KIF19, KIF1B, KIZ, KLC3, KLF11, KLHDC9, KLK10, KMT2A, KMT2C, KNDC1, KNL1, KRT14, KRT4, KRT80, KTN1, LAMA1, LAMA2, LAMB1, LAMC2, LARS2, LATS1, LCT, LHFPL7, LHX5, LIF, LIPH, LLGL1, LMAN1, LMO7, LMTK2, LNPEP, LNX2, LPIN3, LPO, LRCH3, LRGUK, LRIT2, LRRC15, LRRC8B, LSAMP, LTBP2, LVRN, LYPD4, MAGI3, MAJIN, MAK, MAMDC4, MANBA, MANEA, MAP1A, MAP6, MARF1, MASP1, MAST4, MASTL, MATN2, MBOAT7, MCM3AP, MDFI, MEFV, MEGF6, MEP1A, MEP1B, METTL4, MFSD2A, MIDN, MINAR1, MIPOL1, MKI67, MLXIP, MMP27, MMUT, MNT, MOV10L1, MPHOSPH6, MPL, MPO, MRM2, MRM3, MRNIP, MROH2B, MRPS30, MS4A1, MTCL2, MTERF2, MTIF3, MTRES1, MTRR, MYBL1, MYBPC3, MYCBPAP, MYG1, MYLK3, MYO18B, MYO5C, MYO9A, MYOM2, MYOM3, MYRIP, MYT1, NCF1, NCKAP1L, NCKAP5, NCMAP, NCOA2, NCOR1, NCR1, NDC1, NEFM, NEK1, NEO1, NEU1, NFAM1, NFATC2IP, NFKBIB, NFRKB, NFX1, NHSL1, NIBAN1, NIN, NNT, NOD2, NODAL, NOP10, NPFFR2, NRCAM, NRIP1, NRROS, NSMCE4A, NUB1, NUFIP1, NUP133, NUP188, NUP210L, NUP62, NUP88, NUTM1, NXPH1, NXPH4, OFD1, OGDHL, OPLAH, ORC6, OSMR, P2RX6, PALM3, PANK4, PAPLN, PARD6B, PARP12, PARP9, PASK, PATJ, PCDH18, PCM1, PDHX, PDILT, PDXDC1, PEAK1, PER3, PEX1, PFAS, PGLYRP2, PGM3, PHF3, PHKG1, PHRF1, PI4KA, PIDD1, PIF1, PIGB, PIK3IP1, PIK3R6, PIMREG, PIWIL2, PKHD1, PKHD1L1, PKLR, PLA2G2C, PLA2G4E, PLAUR, PLCB2, PLD3, PLD6, PLEKHA5, PLEKHA7, PLEKHG2, PLIN4, PLPP5, PLXNB2, PMP2, PNLDC1, PNPLA6, POC5, POFUT3, POLA2, POLE, POMT1, POR, POU2AF1, POU6F2, PPL, PPP1R13L, PPP1R15A, PPP1R16A, PPP1R37, PPP1R3A, PPP6R1, PPRC1, PRIMPOL, PRKD1, PRKRIP1, PROC, PRODH2, PROM1, PROM2, PRPF6, PRR14, PRRC2C, PRRT3, PRUNE2, PSAP, PSD3, PSMB1, PTCH2, PTPDC1, PTPRA, PTPRJ, PTPRZ1, PUS1, PWWP2A, PWWP3A, PXDC1, PXDN, PYCR3, RAB11FIP2, RABEP2, RABEPK, RABL6, RACGAP1, RAD51AP1, RADX, RAPGEF3, RBFA, RBFOX1, RBM19, RBM33, RBM44, RBP3, RDH12, REC114, RELN, RFC1, RFWD3, RGN, RGS16, RGS22, RHOF, RIC8A, RIF1, RIMBP2, RINL, RIPOR3, RNASE6, RNF17, RNF186, RNF19B, RNF20, RNF43, RPA1, RPAP3, RPP40, RREB1, RSPH6A, RSPO1, RTL9, RTN1, RTP4, RUBCN, RXYLT1, RYR1, S100A8, SACK1B, SACK1F, SACK1G, SACK1H, SCAP, SCAPER, SCML2, SCN10A, SCN1A, SCN3A, SCN4A, SCRN1, SDK1, SDR16C5, SEC14L3, SEC16A, SEC16B, SECISBP2, SELPLG, SEMA3B, SERINC5, SERPINB10, SERPINB2, SERPINB8, SETDB1, SETX, SFSWAP, SFTPC, SFTPD, SH3BP2, SH3TC1, SH3TC2, SHBG, SHC4, SHCBP1L, SHMT1, SHOC1, SI, SIAH3, SIGLEC1, SIGLEC15, SIMC1, SLC12A8, SLC16A7, SLC16A9, SLC25A12, SLC27A2, SLC28A1, SLC29A3, SLC36A1, SLC36A2, SLC39A12, SLC39A14, SLC3A2, SLC44A4, SLC4A4, SLC51B, SLC5A12, SLC5A8, SLC60A1, SLC6A14, SLC6A3, SLC71A2, SLC7A1, SLC7A11, SLC7A2, SLCO2B1, SMARCA5, SMARCD2, SMCR8, SMG5, SNAPC3, SNAPC5, SOAT2, SORCS3, SPAG16, SPARCL1, SPAST, SPATA21, SPATC1, SPATS2, SPIDR, SPINK6, SPMAP1, SPNS3, SPOCD1, SPOCK2, SPR, SPTA1, SPTB, SPTBN2, SRD5A3, SRL, SSH3, ST14, ST3GAL1, ST6GALNAC2, ST6GALNAC5, STAB2, STAP2, STARD8, STK10, STKLD1, STOX1, STRA8, SUCLA2, SUCO, SULF2, SUN2, SV2B, SWT1, SYCN, SYCP2, SYK, SYNE3, SYNJ2, SYNM, SYT13, SYT5, SYTL1, SZT2, TAF5L, TBC1D20, TBP, TC2N, TDRD1, TDRD12, TDRD7, TECPR1, TECPR2, TEFM, TELO2, TENT4A, TERT, TESK2, TESMIN, TET2, TEX11, TEX14, TEX36, TGFBRAP1, THBS2, THEMIS2, THSD1, TICRR, TIMM50, TINAGL1, TIPIN, TLR1, TLR2, TM4SF5, TM9SF2, TMC8, TMEM132D, TMEM175, TMEM181, TMEM245, TMEM45B, TMEM79, TNFAIP2, TNFSF8, TNIP2, TNN, TNRC18, TOGARAM1, TONSL, TOP2A, TP53, TPCN2, TPD52L2, TPST2, TRANK1, TRAPPC9, TREM2, TRIM21, TRIM29, TRIM3, TRIM42, TRIM66, TRIML1, TRMT1L, TRPC4, TRPC7, TRPM6, TRPT1, TSC1, TSC22D1, TSGA10IP, TSPAN12, TTC19, TTC27, TTC7A, TTC8, TUBGCP5, TULP3, TUT7, TWNK, TXNDC11, TYRP1, UACA, UBAP1, UBE3C, UGGT1, UGGT2, USP10, USP11, USP37, USPL1, VARS1, VARS2, VIL1, VIPR1, VIT, VPS13A, VPS35L, VPS37C, VPS52, VWCE, VWF, WARS2, WDR11, WDR18, WDR25, WDR36, WDR46, WDR55, WDR70, WDR72, WDR76, WDR90, WEE2, WFIKKN1, WHAMM, WNK1, WNK2, WRAP53, WRN, XDH, XPC, XPNPEP2, XRCC3, XRCC4, XRN1, YJU2B, ZBED4, ZBTB17, ZC2HC1A, ZC2HC1B, ZC3H12A, ZC3H8, ZCCHC2, ZCCHC8, ZDHHC13, ZDHHC8, ZEB1, ZFAND2A, ZFAT, ZFPM2, ZFYVE19, ZHX3, ZKSCAN5, ZMYND12, ZNF236, ZNF316, ZNF335, ZNF366, ZNF397, ZNF445, ZNF451, ZNF462, ZNF467, ZNF526, ZNF541, ZNF593, ZNF646, ZNF655, ZNF786, ZNF791, ZNF839, ZNHIT2, ZSCAN10, ZWINT
Column: mmc6.xlsx-Table_S5-Unnamed_50

Genes (1014): AASDH, AASS, AATF, ABCA12, ABCA5, ABCC4, ABHD16B, ABTB2, ACAD9, ACADS, ACOT6, ACP1, ACSBG1, ACSF2, ADAM2, ADAM28, ADAM32, ADAMTS14, ADAMTS2, ADAMTS9, ADAMTSL4, ADARB1, ADCY10, ADCY3, ADD1, ADD3, ADGRD1, ADGRF5, ADIPOQ, ADNP2, AEBP1, AFMID, AFTPH, AGBL2, AGTPBP1, AGTR2, AHDC1, AKAP1, AKAP12, AKAP13, AKAP14, AKAP9, AKNA, AKR1A1, ALG12, ALG14, ALOX5, ALPK1, ALPK3, AMER1, ANKEF1, ANKLE2, ANKRD12, ANKRD6, ANKS3, ANO6, ANPEP, APOB, APPL2, ARFGAP1, ARFGEF3, ARHGAP21, ARHGAP29, ARHGAP31, ARHGEF15, ARHGEF26, ARHGEF28, ASCL4, ASH1L, ASTN2, ASXL2, ATAD5, ATF7IP2, ATP10B, ATP7B, ATPAF1, ATR, ATXN7, AWAT2, AZIN2, B4GALT1, BAG4, BAG5, BATF2, BAZ1B, BCAS3, BCDIN3D, BCL2L15, BCL9, BDP1, BFSP1, BIRC2, BMP15, BMP3, BMS1, BMX, BNIP2, BOC, BOD1L1, BPIFA3, BRDT, BRINP2, BTBD16, BTBD9, BTK, BUB1, C10orf71, C10orf90, C11orf42, C16orf46, C18orf21, C1D, C2orf72, C5orf34, C6orf136, CACNA1E, CACNG6, CAGE1, CALCOCO1, CARMIL2, CASP7, CASP8AP2, CASP9, CASS4, CATSPERB, CAVIN2, CBR3, CBY2, CCDC125, CCDC14, CCDC141, CCDC178, CCDC181, CCDC183, CCDC27, CCDC73, CCDC92, CCL28, CCR5, CCRL2, CD101, CD180, CD19, CD22, CD48, CD5, CD80, CDC23, CDC25B, CDCA2, CDCA3, CDCA8, CDCP1, CDH4, CDHR2, CDK13, CDKL3, CEP126, CEP162, CEP20, CEP350, CEP43, CFAP300, CFAP53, CFAP95, CFAP97, CHCHD3, CHDH, CHFR, CHKA, CHM, CHRM5, CHRNA4, CHRNB3, CIMAP2, CLCN1, CLHC1, CLIC3, CLIP3, CLK4, CLMN, CMA1, CNGA2, CNOT12, CNTN2, CNTRL, COBLL1, COL10A1, COL18A1, COL19A1, COL24A1, COL27A1, COL3A1, COL4A2, COL6A6, COL9A1, COLGALT2, COMMD6, CORO1B, CP, CPB1, CPLX4, CPTP, CRACR2B, CRAT, CRCP, CRISP2, CROCC, CROT, CRYBG1, CRYBG3, CSF3R, CSMD2, CTSO, CTSS, CUL7, CUL9, CUTA, CUX2, CWF19L2, CYB5R4, CYP1A1, CYP27A1, CYP4V2, CYSTM1, CYTIP, DAB1, DCST1, DDIAS, DDX25, DDX55, DDX60, DECR1, DEMA1, DENND2A, DERL3, DHCR7, DHRS7B, DHX38, DIS3L, DMBT1, DMP1, DNAAF11, DNAAF9, DNAI2, DNASE2B, DOK1, DOP1A, DPEP1, DPH2, DRC11, DRC4, DRC5, DRC7, DSC3, DSEL, DSG2, DSG3, DTX2, DUOX2, DYSF, E2F6, EARS2, ECRG4, EDN3, EFCAB5, EFHB, EHBP1L1, EHMT1, EIF3A, EIF4EBP1, ELMOD3, ELN, ELOVL2, EMILIN2, ENGASE, ENOPH1, ENPP3, EPB41L2, EPB41L3, EPB41L4A, EPHX1, EPRS1, ERAL1, ERICH3, ERLEC1, ERMARD, ESPL1, ESYT1, ESYT2, EVC, EVI5, EVPL, EXD1, F2RL1, F2RL2, FAAP100, FAAP24, FABP3, FAM114A1, FAM131C, FAM135B, FAM169A, FAM184B, FAM194C, FAM20C, FAM227A, FAM234B, FANCD2, FANCE, FANCF, FANCM, FAT2, FAT4, FBF1, FBLIM1, FCHO1, FGF5, FICD, FIRRM, FMN2, FNBP4, FNDC1, FOXJ1, FOXRED1, FREM2, FRK, FRMD3, FRMD4B, FRMPD4, FRY, FSCN2, FSIP1, FTSJ3, FYB1, G6PC2, GABRA6, GABRQ, GAL3ST1, GALNT5, GAS2L1, GASK1B, GCC2, GDF2, GEMIN5, GEMIN8, GEN1, GIMAP8, GINS4, GLB1L, GLE1, GLIPR1, GLT1D1, GMNC, GNS, GOLGA1, GOLGA3, GORASP1, GPANK1, GPAT2, GPR119, GPR17, GPR176, GPR37, GPRASP2, GPRC5A, GPRIN1, GPT, GRAMD1C, GRHL2, GRK6, GRN, GSTCD, GSX2, GTF3C4, GTPBP4, GUCY2C, GZMK, HARS1, HAUS3, HAUS8, HCLS1, HDAC6, HECW2, HEPHL1, HERPUD1, HIPK4, HIVEP3, HJURP, HMMR, HMOX2, HOXD12, HP1BP3, HPGD, HRH3, HSP90AA1, HTR1A, HYAL1, HYCC2, IBTK, ICAM5, ICE1, IDO2, IFIH1, IFNGR1, IFT27, IFT46, IFTAP, IGFALS, IGHMBP2, IGSF10, IGSF8, IKBKB, IL21R, IL22RA1, IL23R, IL7, IMMT, IMPG1, IMPG2, INCENP, INTS1, IQCN, IQGAP2, IRAG1, ITFG1, ITGB7, ITIH1, ITPKB, ITPR2, ITSN2, JMJD4, JMY, KANK4, KANSL1, KANSL1L, KASH5, KAT6B, KATNIP, KBTBD12, KCNK1, KCNQ3, KCNV2, KCTD19, KHNYN, KIAA0319L, KIAA0753, KIAA1328, KIF13A, KIF18A, KIF19, KIF1B, KIZ, KLC3, KLF11, KLHDC9, KLK10, KMT2A, KMT2C, KNDC1, KNL1, KRT14, KRT4, KRT80, KTN1, LAMA1, LAMA2, LAMB1, LAMC2, LARS2, LATS1, LCT, LHFPL7, LHX5, LIF, LIPH, LLGL1, LMAN1, LMO7, LMTK2, LNPEP, LNX2, LPIN3, LPO, LRCH3, LRGUK, LRIT2, LRRC15, LRRC8B, LSAMP, LTBP2, LVRN, LYPD4, MAGI3, MAJIN, MAK, MAMDC4, MANBA, MANEA, MAP1A, MAP6, MARF1, MASP1, MAST4, MASTL, MATN2, MBOAT7, MCM3AP, MDFI, MEFV, MEGF6, MEP1A, MEP1B, METTL4, MFSD2A, MIDN, MINAR1, MIPOL1, MKI67, MLXIP, MMP27, MMUT, MNT, MOV10L1, MPHOSPH6, MPL, MPO, MRM2, MRM3, MRNIP, MROH2B, MRPS30, MS4A1, MTCL2, MTERF2, MTIF3, MTRES1, MTRR, MYBL1, MYBPC3, MYCBPAP, MYG1, MYLK3, MYO18B, MYO5C, MYO9A, MYOM2, MYOM3, MYRIP, MYT1, NCF1, NCKAP1L, NCKAP5, NCMAP, NCOA2, NCOR1, NCR1, NDC1, NEFM, NEK1, NEO1, NEU1, NFAM1, NFATC2IP, NFKBIB, NFRKB, NFX1, NHSL1, NIBAN1, NIN, NNT, NOD2, NODAL, NOP10, NPFFR2, NRCAM, NRIP1, NRROS, NSMCE4A, NUB1, NUFIP1, NUP133, NUP188, NUP210L, NUP62, NUP88, NUTM1, NXPH1, NXPH4, OFD1, OGDHL, OPLAH, ORC6, OSMR, P2RX6, PALM3, PANK4, PAPLN, PARD6B, PARP12, PARP9, PASK, PATJ, PCDH18, PCM1, PDHX, PDILT, PDXDC1, PEAK1, PER3, PEX1, PFAS, PGLYRP2, PGM3, PHF3, PHKG1, PHRF1, PI4KA, PIDD1, PIF1, PIGB, PIK3IP1, PIK3R6, PIMREG, PIWIL2, PKHD1, PKHD1L1, PKLR, PLA2G2C, PLA2G4E, PLAUR, PLCB2, PLD3, PLD6, PLEKHA5, PLEKHA7, PLEKHG2, PLIN4, PLPP5, PLXNB2, PMP2, PNLDC1, PNPLA6, POC5, POFUT3, POLA2, POLE, POMT1, POR, POU2AF1, POU6F2, PPL, PPP1R13L, PPP1R15A, PPP1R16A, PPP1R37, PPP1R3A, PPP6R1, PPRC1, PRIMPOL, PRKD1, PRKRIP1, PROC, PRODH2, PROM1, PROM2, PRPF6, PRR14, PRRC2B, PRRC2C, PRRT3, PRUNE2, PSAP, PSD3, PSMB1, PTCH2, PTPDC1, PTPRA, PTPRJ, PTPRZ1, PUS1, PWWP2A, PXDC1, PXDN, PYCR3, RAB11FIP2, RABEP2, RABEPK, RABL6, RACGAP1, RAD51AP1, RADX, RAPGEF3, RBFA, RBFOX1, RBM19, RBM33, RBM44, RBP3, RDH12, REC114, RELN, RFC1, RFWD3, RGN, RGS16, RGS22, RHOF, RIC8A, RIF1, RIMBP2, RINL, RIPOR3, RNASE6, RNF17, RNF186, RNF19B, RNF20, RNF43, RPA1, RPAP3, RPP40, RREB1, RSPH6A, RSPO1, RTL9, RTN1, RTP4, RUBCN, RXYLT1, RYR1, S100A8, SACK1B, SACK1F, SACK1G, SACK1H, SCAP, SCAPER, SCML2, SCN10A, SCN1A, SCN3A, SCN4A, SCRN1, SDK1, SDR16C5, SEC14L3, SEC16A, SEC16B, SECISBP2, SELPLG, SEMA3B, SERINC5, SERPINB10, SERPINB2, SERPINB8, SETDB1, SETX, SFSWAP, SFTPC, SFTPD, SH3BP2, SH3TC1, SH3TC2, SHBG, SHC4, SHCBP1L, SHMT1, SHOC1, SI, SIAH3, SIGLEC1, SIGLEC15, SIMC1, SLC12A8, SLC16A7, SLC16A9, SLC25A12, SLC27A2, SLC28A1, SLC29A3, SLC36A1, SLC36A2, SLC39A12, SLC39A14, SLC3A2, SLC44A4, SLC4A4, SLC51B, SLC5A12, SLC5A8, SLC60A1, SLC6A14, SLC6A3, SLC71A2, SLC7A1, SLC7A11, SLC7A2, SLCO2B1, SMARCA5, SMARCD2, SMCR8, SMG5, SNAPC3, SNAPC5, SOAT2, SORCS3, SPAG16, SPARCL1, SPAST, SPATA21, SPATC1, SPATS2, SPIDR, SPINK6, SPMAP1, SPNS3, SPOCD1, SPOCK2, SPR, SPTA1, SPTB, SPTBN2, SRD5A3, SRL, SSH3, ST14, ST3GAL1, ST6GALNAC2, ST6GALNAC5, STAB2, STAP2, STARD8, STK10, STKLD1, STOX1, STRA8, SUCLA2, SUCO, SULF2, SUN2, SV2B, SWT1, SYCN, SYCP2, SYK, SYNE3, SYNJ2, SYNM, SYT13, SYT5, SYTL1, SZT2, TAF5L, TBC1D20, TBP, TC2N, TDRD1, TDRD12, TDRD7, TECPR1, TECPR2, TEFM, TELO2, TENT4A, TERT, TESK2, TESMIN, TET2, TEX11, TEX14, TEX36, TGFBRAP1, THBS2, THEMIS2, THSD1, TICRR, TIMM50, TINAGL1, TIPIN, TLR1, TLR2, TM4SF5, TM9SF2, TMC8, TMEM132D, TMEM175, TMEM181, TMEM245, TMEM45B, TMEM79, TNFAIP2, TNFSF8, TNIP2, TNN, TNRC18, TOGARAM1, TONSL, TOP2A, TP53, TPCN2, TPD52L2, TPST2, TRANK1, TRAPPC9, TREM2, TRIM21, TRIM29, TRIM3, TRIM42, TRIM66, TRIML1, TRMT1L, TRPC4, TRPC7, TRPM6, TRPT1, TSC1, TSC22D1, TSGA10IP, TSPAN12, TTC19, TTC27, TTC7A, TTC8, TUBGCP5, TULP3, TUT7, TWNK, TXNDC11, TYRP1, UACA, UBAP1, UBE3C, UGGT1, UGGT2, USP10, USP11, USP37, USPL1, VARS1, VARS2, VIL1, VIPR1, VIT, VPS13A, VPS35L, VPS37C, VPS52, VWCE, VWF, WARS2, WDR11, WDR18, WDR25, WDR36, WDR46, WDR55, WDR70, WDR72, WDR76, WDR90, WEE2, WFIKKN1, WHAMM, WNK1, WNK2, WRAP53, WRN, XDH, XPC, XPNPEP2, XRCC3, XRCC4, XRN1, YJU2B, ZBED4, ZBTB17, ZC2HC1A, ZC2HC1B, ZC3H12A, ZC3H8, ZCCHC2, ZCCHC8, ZDHHC13, ZDHHC8, ZEB1, ZFAND2A, ZFAT, ZFPM2, ZFYVE19, ZHX3, ZKSCAN5, ZMYND12, ZNF236, ZNF316, ZNF335, ZNF366, ZNF397, ZNF445, ZNF451, ZNF462, ZNF467, ZNF526, ZNF541, ZNF593, ZNF646, ZNF655, ZNF786, ZNF791, ZNF839, ZNHIT2, ZSCAN10, ZWINT
Column: mmc6.xlsx-Table_S5-Unnamed_51

Genes (672): ABCA1, ABCC8, ABCD4, ABHD3, ACLY, ACMSD, ACOD1, ACOT8, ACSBG2, ACTN2, ADCY10, ADGRE5, ADGRF1, ADH4, ADHFE1, ADRA1D, AFTPH, AGER, AGK, AHI1, AK8, AKAP12, AKAP13, AKAP6, AKAP8, AKAP9, ALB, ALG5, ANKRD35, ANKS6, APAF1, APBB3, APOB, ARHGAP17, ARHGAP20, ARSG, ART3, ARVCF, ASB1, ASRGL1, ASXL1, ATAD5, ATG10, ATL3, ATM, ATP10B, ATP11C, ATP12A, ATP2A1, ATPAF1, AWAT2, B4GALNT3, BBS4, BCL2L14, BCL9L, BDKRB2, BEST2, BFSP1, BMP2K, BMP4, BNIP5, BPIFB1, BPNT2, BRAP, BRD9, BRICD5, BTBD16, C14orf93, C1orf52, C4orf50, C5orf34, C8B, CA4, CA9, CAD, CALCOCO2, CALY, CAMSAP1, CARMIL3, CASKIN2, CASP6, CASQ2, CBR3, CBX2, CC2D1A, CCDC183, CCDC191, CCDC198, CCDC42, CCL5, CCN1, CD109, CD163, CD22, CD2BP2, CD68, CD69, CD81, CDC42BPG, CDCP2, CDHR2, CENPN, CENPQ, CEP350, CEP85L, CFI, CGN, CGREF1, CHFR, CHM, CHMP7, CHRD, CHRND, CIART, CLEC4E, CLMN, CMBL, CNGB1, CNKSR1, CNOT12, CNTNAP4, COG3, COG4, COL15A1, COL20A1, COL3A1, COL4A5, CPA1, CPM, CRACDL, CRAMP1, CRAT, CREB3L4, CROCC, CRYBG1, CSMD2, CTCFL, CYB561D1, CYP1B1, CYP4F22, DARS2, DCLK3, DDAH1, DDB2, DDIAS, DDO, DDX54, DDX60, DFFA, DHX37, DLGAP5, DLL1, DMGDH, DMKN, DMP1, DNAAF1, DNAJC6, DOK3, DOP1B, DPYS, DRC1, DRP2, DSC2, DSC3, DSG2, DSTYK, DUOX2, DYDC2, DYNC1I1, EDN1, EFCAB14, EFHB, ELN, ELP2, EME1, EMILIN2, EML4, EMP1, ENPEP, EP300, EPB42, EPS15, ERCC4, ERI2, ERMP1, ESPL1, ESYT1, ETAA1, ETFBKMT, EVPL, EXO1, EXO5, F2RL2, F5, FABP2, FABP6, FAM135B, FAM78A, FANCA, FANCE, FANCF, FASN, FBXO34, FDPS, FERRY3, FGR, FILIP1, FMN1, FMN2, FOXN4, FRAS1, FRMD8, FRS3, FSD2, FSIP1, FYRD1, GAA, GALNS, GALNT6, GDF10, GIMAP8, GKN2, GLI3, GLIPR1, GLP1R, GNL3L, GOLGB1, GOLIM4, GOLM2, GPI, GPR107, GPR183, GPR55, GPRIN3, GPT, GRIN2A, GRIN3A, GRP, GSN, GSTCD, GUCY2C, GZMK, HAUS5, HCFC2, HEBP2, HECW1, HEG1, HEMK1, HFM1, HGFAC, HGSNAT, HIBCH, HMG20A, HMGB4, HOXA7, HOXB3, HPS1, HR, HRH3, HSD17B13, HSPG2, HTR3A, HTR3B, ICAM2, IFT172, IGSF11, IKZF1, IL18BP, IL20RA, IL2RB, IL33R, IL36RN, IMMP2L, INPP5F, IP6K3, IQGAP2, IRAG1, ITIH4, ITIH5, IWS1, JMY, JUNB, KANK3, KANSL1L, KAZN, KCNK10, KIAA0319L, KIAA1614, KIAA1671, KIF16B, KIF17, KIF9, KLC3, KLHDC7A, KLHL33, KLK5, KLK6, KRT13, KRT78, KYNU, L3MBTL4, LALBA, LAMA3, LAMB1, LAMP1, LANCL2, LARS2, LATS1, LBP, LBR, LETM2, LIPC, LIPK, LMTK2, LRIT1, LRIT2, LRRC2, LRRC3C, LRRC43, LRRC72, LRRFIP1, LRWD1, LTN1, LURAP1, MAMDC4, MAP1A, MAP6, MARCO, MASP2, MAVS, MCM2, MCM7, MCTP2, MEGF6, MESP2, METTL4, MFAP4, MGA, MIIP, MIS18BP1, MKI67, MMP25, MMRN1, MPO, MRGPRF, MRNIP, MRPL21, MRPL50, MRPS11, MRPS2, MRPS31, MRPS9, MS4A2, MSRA, MTARC2, MTHFR, MTRES1, MTTP, MUC22, MVP, MYBPC2, MYO10, MYO15B, MYO18A, MYO18B, MYO19, MYO1D, MYO1E, MYO1F, MYOCD, MYOM2, MYOM3, MYOZ3, MYT1L, MZF1, NCOA4, NFU1, NGB, NID2, NLRC3, NPEPPS, NPY1R, NSMAF, NSUN6, NTN5, NUCB2, NUP210L, OASL, ODAD1, OGDHL, OGG1, OPLAH, OSBPL3, OVGP1, OXCT1, OXTR, PACSIN1, PADI1, PADI2, PANX1, PANX3, PAPLN, PAPPA, PAQR9, PARN, PARP12, PARP14, PASK, PCARE, PCDH1, PCYOX1L, PDCD11, PDK4, PDLIM5, PGCKA1, PGM2L1, PHF3, PIAS3, PIF1, PIK3AP1, PIK3C2G, PIK3R5, PJA1, PKHD1, PLA2G4E, PLCB2, PLEKHG1, PLEKHG6, PLOD2, PLTP, PLVAP, PLXND1, PNLIP, PNOC, POLR1G, POP1, PPARGC1B, PPDPF, PPEF1, PPL, PPP1R13B, PPP1R14D, PPP1R26, PPP1R3A, PPRC1, PROC, PROM1, PROS1, PRRC2A, PRSS23, PRUNE2, PSD2, PTGR1, PTPDC1, PTPRJ, PTPRZ1, PUS7L, PYGL, QRICH2, RAG1, RANBP2, RBCK1, RBM34, RCHY1, RCN3, RCSD1, RDH5, RELL1, RFTN2, RFWD3, RFX1, RGS22, RHOBTB1, RIF1, RIN3, RNASE6, RNF144A, RNF19A, RNF43, RNF6, RNH1, ROS1, RP1L1, RPAIN, RREB1, RSPH6A, RSRP1, RTKN, RTTN, RUSC1, S100A8, S100PBP, SAAL1, SACK1A, SACK1C, SACK1H, SAMD11, SAMHD1, SARS1, SCEL, SCLY, SCML2, SCN11A, SDC4, SEC14L3, SEC16A, SEL1L2, SEMA4B, SEMA4F, SEPSECS, SETD2, SETD6, SETX, SGPP1, SHANK2, SHBG, SHC4, SHOC1, SHPRH, SHROOM3, SIAH3, SIPA1L2, SLAIN1, SLAMF1, SLC13A2, SLC14A1, SLC17A5, SLC27A6, SLC28A1, SLC2A6, SLC46A3, SLC4A11, SLC5A10, SLC5A12, SLC6A12, SLC6A6, SLF1, SLX4, SMC6, SMCR8, SNCAIP, SNX19, SOAT1, SOWAHB, SPATA21, SPATA6L, SPG11, SPHKAP, SPINT1, SPR, SPTB, SRRD, ST3GAL1, STAG3, STK11, STK16, STKLD1, STOX2, SULT4A1, SUN1, SUPT20H, SYDE2, SYNPO, SYNPO2L, SYTL1, SYTL4, SZT2, TAB1, TACO1, TANC1, TATDN3, TBXAS1, TCOF1, TDP2, TDRD6, TDRD9, TELO2, TEP1, TEPSIN, TEX11, TEX35, TFRC, TG, TGM2, TGM3, THSD1, TICRR, TIMELESS, TJAP1, TMC5, TMCC3, TMEM131, TMEM132A, TMEM171, TMEM175, TMEM177, TMEM207, TMEM220, TMEM81, TNFRSF19, TNFSF13B, TNS3, TOR1AIP2, TP53BP1, TP53BP2, TPBG, TPP1, TRAPPC12, TREX2, TRIM21, TRIM59, TRMT1L, TRPM4, TRPM8, TRRAP, TRUB2, TSC1, TSHZ1, TSR3, TTBK1, TTC22, TTC3, TTC9, TTF1, TTF2, TTYH2, TUBGCP6, TXLNB, TYRP1, UBASH3A, UBE3C, UCN3, UFSP2, UPK1A, URB1, UROC1, USP11, USP2, USP6NL, UVSSA, VRK3, VWF, WASF2, WDCP, WDR25, WDR93, WNK1, XKRX, XRN1, YBEY, YIPF5, ZC2HC1A, ZC2HC1C, ZC3H3, ZC3H4, ZCCHC8, ZCWPW1, ZDHHC16, ZDHHC4, ZFAND2A, ZFYVE26, ZHX2, ZIC4, ZNF408, ZNF451, ZNF454, ZNF467, ZNF692, ZNF804A, ZNF831, ZRANB3, ZYX
Column: mmc6.xlsx-Table_S5-Unnamed_55

Genes (670): ABCA1, ABCC8, ABCD4, ABHD3, ACLY, ACMSD, ACOD1, ACOT8, ACSBG2, ACTN2, ADCY10, ADGRE5, ADGRF1, ADH4, ADHFE1, ADRA1D, AFTPH, AGER, AGK, AHI1, AK8, AKAP12, AKAP13, AKAP6, AKAP8, AKAP9, ALB, ALG5, ANKRD35, ANKS6, APAF1, APBB3, APOB, ARHGAP17, ARHGAP20, ARSG, ART3, ARVCF, ASB1, ASRGL1, ASXL1, ATAD5, ATG10, ATL3, ATM, ATP10B, ATP11C, ATP12A, ATP2A1, ATPAF1, AWAT2, B4GALNT3, BBS4, BCL2L14, BCL9L, BDKRB2, BEST2, BFSP1, BMP2K, BMP4, BNIP5, BPIFB1, BPNT2, BRAP, BRD9, BRICD5, BTBD16, C14orf93, C1orf52, C4orf50, C5orf34, C8B, CA4, CA9, CAD, CALCOCO2, CALY, CAMSAP1, CARMIL3, CASKIN2, CASP6, CASQ2, CBR3, CBX2, CC2D1A, CCDC183, CCDC191, CCDC198, CCDC42, CCL5, CCN1, CD109, CD163, CD22, CD2BP2, CD68, CD69, CD81, CDC42BPG, CDCP2, CDHR2, CENPN, CENPQ, CEP350, CEP85L, CFI, CGN, CGREF1, CHFR, CHM, CHMP7, CHRD, CHRND, CIART, CLEC4E, CLMN, CMBL, CNGB1, CNKSR1, CNOT12, CNTNAP4, COG3, COG4, COL15A1, COL20A1, COL3A1, COL4A5, CPA1, CPM, CRACDL, CRAMP1, CRAT, CREB3L4, CROCC, CRYBG1, CSMD2, CTCFL, CYB561D1, CYP1B1, CYP4F22, DARS2, DCLK3, DDAH1, DDB2, DDIAS, DDO, DDX54, DDX60, DFFA, DHX37, DLGAP5, DLL1, DMGDH, DMKN, DMP1, DNAAF1, DNAJC6, DOK3, DOP1B, DPYS, DRC1, DRP2, DSC2, DSC3, DSG2, DSTYK, DUOX2, DYDC2, DYNC1I1, EDN1, EFCAB14, EFHB, ELN, ELP2, EME1, EMILIN2, EML4, EMP1, ENPEP, EP300, EPB42, EPS15, ERCC4, ERI2, ERMP1, ESPL1, ESYT1, ETAA1, ETFBKMT, EVPL, EXO1, EXO5, F2RL2, F5, FABP2, FABP6, FAM135B, FAM78A, FANCA, FANCE, FANCF, FASN, FBXO34, FDPS, FERRY3, FGR, FILIP1, FMN1, FMN2, FOXN4, FRAS1, FRMD8, FRS3, FSD2, FSIP1, FYRD1, GAA, GALNS, GALNT6, GDF10, GIMAP8, GKN2, GLI3, GLIPR1, GLP1R, GNL3L, GOLGB1, GOLIM4, GOLM2, GPI, GPR107, GPR183, GPR55, GPRIN3, GPT, GRIN2A, GRIN3A, GRP, GSN, GSTCD, GUCY2C, GZMK, HAUS5, HCFC2, HEBP2, HECW1, HEG1, HEMK1, HFM1, HGFAC, HGSNAT, HIBCH, HMG20A, HMGB4, HOXA7, HOXB3, HPS1, HR, HRH3, HSD17B13, HSPG2, HTR3A, HTR3B, ICAM2, IFT172, IGSF11, IKZF1, IL18BP, IL20RA, IL2RB, IL33R, IL36RN, IMMP2L, INPP5F, IP6K3, IQGAP2, IRAG1, ITIH4, ITIH5, IWS1, JMY, JUNB, KANK3, KANSL1L, KAZN, KCNK10, KIAA0319L, KIAA1614, KIAA1671, KIF16B, KIF17, KIF9, KLC3, KLHDC7A, KLHL33, KLK5, KLK6, KRT13, KRT78, KYNU, L3MBTL4, LALBA, LAMA3, LAMB1, LAMP1, LANCL2, LARS2, LATS1, LBP, LBR, LETM2, LIPC, LIPK, LMTK2, LRIT1, LRIT2, LRRC2, LRRC3C, LRRC43, LRRC72, LRRFIP1, LRWD1, LTN1, LURAP1, MAMDC4, MAP1A, MAP6, MARCO, MASP2, MAVS, MCM2, MCM7, MCTP2, MEGF6, MESP2, METTL4, MFAP4, MGA, MIIP, MIS18BP1, MKI67, MMP25, MMRN1, MPO, MRGPRF, MRNIP, MRPL21, MRPL50, MRPS11, MRPS2, MRPS31, MRPS9, MS4A2, MSRA, MTHFR, MTRES1, MTTP, MUC22, MVP, MYBPC2, MYO10, MYO15B, MYO18A, MYO18B, MYO19, MYO1D, MYO1E, MYO1F, MYOCD, MYOM2, MYOM3, MYOZ3, MYT1L, MZF1, NCOA4, NFU1, NGB, NID2, NLRC3, NPEPPS, NPY1R, NSMAF, NSUN6, NTN5, NUCB2, NUP210L, OASL, ODAD1, OGDHL, OGG1, OPLAH, OSBPL3, OVGP1, OXCT1, OXTR, PACSIN1, PADI1, PADI2, PANX1, PANX3, PAPLN, PAPPA, PAQR9, PARN, PARP12, PARP14, PASK, PCARE, PCDH1, PCYOX1L, PDCD11, PDK4, PDLIM5, PGCKA1, PGM2L1, PHF3, PIAS3, PIF1, PIK3AP1, PIK3C2G, PIK3R5, PJA1, PKHD1, PLA2G4E, PLCB2, PLEKHG1, PLEKHG6, PLOD2, PLTP, PLVAP, PLXND1, PNLIP, PNOC, POLR1G, POP1, PPARGC1B, PPDPF, PPEF1, PPL, PPP1R13B, PPP1R14D, PPP1R26, PPP1R3A, PPRC1, PROC, PROM1, PROS1, PRRC2A, PRSS23, PRUNE2, PSD2, PTGR1, PTPDC1, PTPRJ, PTPRZ1, PUS7L, PYGL, QRICH2, RAG1, RANBP2, RBCK1, RBM34, RCHY1, RCN3, RCSD1, RDH5, RELL1, RFTN2, RFWD3, RFX1, RGS22, RHOBTB1, RIF1, RIN3, RNASE6, RNF144A, RNF19A, RNF43, RNF6, RNH1, ROS1, RP1L1, RPAIN, RREB1, RSPH6A, RSRP1, RTKN, RTTN, RUSC1, S100A8, S100PBP, SAAL1, SACK1A, SACK1C, SACK1H, SAMD11, SAMHD1, SCEL, SCLY, SCML2, SCN11A, SDC4, SEC14L3, SEC16A, SEL1L2, SEMA4B, SEMA4F, SEPSECS, SETD2, SETD6, SETX, SGPP1, SHANK2, SHBG, SHC4, SHOC1, SHPRH, SHROOM3, SIAH3, SIPA1L2, SLAIN1, SLAMF1, SLC13A2, SLC14A1, SLC17A5, SLC27A6, SLC28A1, SLC2A6, SLC46A3, SLC4A11, SLC5A10, SLC5A12, SLC6A12, SLC6A6, SLF1, SLX4, SMC6, SMCR8, SNCAIP, SNX19, SOAT1, SOWAHB, SPATA21, SPATA6L, SPG11, SPHKAP, SPINT1, SPR, SPTB, SRRD, ST3GAL1, STAG3, STK11, STK16, STKLD1, STOX2, SULT4A1, SUN1, SUPT20H, SYDE2, SYNPO, SYNPO2L, SYTL1, SYTL4, SZT2, TAB1, TACO1, TANC1, TATDN3, TBXAS1, TCOF1, TDP2, TDRD6, TDRD9, TELO2, TEP1, TEPSIN, TEX11, TEX35, TFRC, TG, TGM2, TGM3, THSD1, TICRR, TIMELESS, TJAP1, TMC5, TMCC3, TMEM131, TMEM132A, TMEM171, TMEM175, TMEM177, TMEM207, TMEM220, TMEM81, TNFRSF19, TNFSF13B, TNS3, TOR1AIP2, TP53BP1, TP53BP2, TPBG, TPP1, TRAPPC12, TREX2, TRIM21, TRIM59, TRMT1L, TRPM4, TRPM8, TRRAP, TRUB2, TSC1, TSHZ1, TSR3, TTBK1, TTC22, TTC3, TTC9, TTF1, TTF2, TTYH2, TUBGCP6, TXLNB, TYRP1, UBASH3A, UBE3C, UCN3, UFSP2, UPK1A, URB1, UROC1, USP11, USP2, USP6NL, UVSSA, VRK3, VWF, WASF2, WDCP, WDR25, WDR93, WNK1, XKRX, XRN1, YBEY, YIPF5, ZC2HC1A, ZC2HC1C, ZC3H3, ZC3H4, ZCCHC8, ZCWPW1, ZDHHC16, ZDHHC4, ZFAND2A, ZFYVE26, ZHX2, ZIC4, ZNF408, ZNF451, ZNF454, ZNF467, ZNF692, ZNF804A, ZNF831, ZRANB3, ZYX
Column: mmc6.xlsx-Table_S5-Unnamed_56

Paper: PMC8980745 (part 21 of 35)
